Paper: PMC3110743
Source: Rummagene, which extracts columns of genes from supplementary tables. Genes are given as human symbols even where the study used another organism, and not in the table's order.

Column: v1.xml-Table_2-Loci
Genes (24): ATXN2 LMAN1L HEXIM1 NPPA TMEM26 AS3MT ARID3B ARID5B RTKN2 ULK3 CYP1A2 NT5C2 CLCN6 HEXIM2 TBX5 AGTRAP NPPB PHB1 CSK FGF5 RHOBTB1 CPLX3 CNNM2 ABCD4

Column: v1.xml-Table_2-Nearby_genes
Genes (11): ATP2B1 CYP17A1 CYP1A1 PRDM8 ZNF652 MTHFR ULK4 PLCD3 CACNB2 TBX3 PLEKHA7
